Paper: PMC3380033
Gene lists read by software from the paper's tables and supplementary files (Rummagene). Names were converted to human gene symbols, whatever the organism studied; row order is not kept.

Column: pone.0038965.s012.xlsx-Table_S3-Table_S3_Comparative_analysis_of_genes_differentially_expressed_in_LRCs
Caption: thus confirming that the majority of LRCs fall within the CD24hiSSChi Paneth-specific FACS gate (**Table S3**)  Comparative analysis of genes differentially expressed in LRCs, (EGFP+/EGFP-) and in CD24hiSSChi/Lgr5+. (XLSX)  Click here for additional data file
Genes (107): ACOX2, ACVR1C, ADCY8, AGT, ALDH1L2, ANG, ANGPT4, APOH, ARHGAP24, ARMCX3, ASNS, ATOH1, ATP10A, BAMBI, BMP7, CA8, CD24, CELSR1, CLPS, COPZ2, CREB3L4, CXXC5, DEFB1, DLL3, DNAJC12, EGF, EPHB3, ERO1B, ETNPPL, FGFRL1, FOXA3, FRY, FUT4, FZD9, GAD1, GALNT12, GATD3, GCNT3, GFI1, GGH, GNAT2, GPT2, GREB1, HABP2, HERPUD1, HPD, HPN, HS3ST3B1, IGFBP1, INPP5F, IRAK3, KCNK1, KIF21A, KIT, KLF15, LBH, LIFR, LYZ, MAP2K6, MCF2L, MDH1, MLPH, MMP20, MMP7, MTHFD2, MYO1B, MYRIP, NKD1, NUCB2, NUPR1, PBX3, PDE8A, PDIA2, PELI2, PGLYRP1, PIM3, PLA2G2A, PLA2G2F, PNLIPRP1, PNLIPRP2, PROX1, PYCR1, PYCR2, RAB15, RAB27B, RAB3D, RAMP1, RAPGEF3, REEP5, RNF11, SLC1A4, SLC30A2, SLC41A1, SOX9, SPDEF, STARD3NL, SYNC, TESC, THBS1, TPD52L1, TTC7B, TTC8, TTPA, WARS1, WIF1, WNT3, ZDHHC14
